Paper: PMC9117163
Gene lists read by software from the paper's tables and supplementary files (Rummagene). Names were converted to human gene symbols, whatever the organism studied; row order is not kept.

Column: mmc5.xlsx-Sheet1-Supplementary_Table_4_Differentially_expressed_genes_of_COVID-19_in_GSE155249_dataset
Caption: Multimedia component 5
Genes (1283): FCGR2C VCAN NAT1 TOM1L2 ATP8B4 NR4A2 NEIL3 ZNF487 FCRLB RAP2B ACKR3 KCNE3 UCHL1 POLR2M TSKS HYOU1 AR NET1 ACAP1 PCNX3 CHST15 FAM110B KANSL2 GGT1 UTY CRELD2 RAB32 PER2 B3GALT6 SIK1 TMEM37 MCM10 POFUT1 IGFBP4 AMIGO2 SMPDL3A CDS1 MTARC1 CLU MNAT1 MACF1 PSMC1 HM13 SHMT2 PALLD UNKL PYROXD2 POU2F2 MINK1 SPTSSA ZNF418 NDUFA12 C3AR1 SPOUT1 FGD6 NCS1 EDNRB OSM NLRP12 ARHGAP4 UNC5B DAAM2 URM1 EBNA1BP2 IL18R1 P3H2 MPG TRAF4 OLFML3 PNKD LBR SLC16A7 MORF4L2 STAB1 SOCS3 LRP5 MT1F HVCN1 DDX56 RECQL4 NDRG2 SYNE1 GPR35 SERINC5 TARS2 STARD13 LIPN PSMG3 ADM SUB1 PPP6C SLC22A16 CHIC1 SLC1A2 IRAG1 MAP4K5 TCF12 TRPC6 BLNK RASAL2 LRP12 ITGA7 SH3RF1 AFF2 SERPINH1 UCK2 CCL13 CCSER1 CD226 EIF4E3 PMP22 PYGB ST6GAL1 BLOC1S4 DPH3 MPZL2 SPACA9 IDUA PPP1R3F UBE2D2 SLC4A8 CBS L3HYPDH CRIP2 BCL2 MAMDC4 RNF5 HDDC2 MYCL ANO5 HOMER3 GALNT3 PHLDA1 C1QBP EOGT FAM222B MMP8 SLC16A6 TMEM106A ASPH RTEL1 TRPM2 SRPRB LSAMP XCR1 CDK5RAP1 IL6R OSBPL3 SWI5 PRR13 LDLRAD3 KCNMB1 MAGIX JUNB GABARAP DIPK1A CNOT12 MMP7 MAOA FOXO1 GPR180 GBA1 FAM241A PLOD2 RNASE2 ZNF583 MMP25 SGPL1 ANKRD29 FAM124A CKS2 FLT1 PAICS GAL3ST4 DDX55 PGM1 ARMCX6 TSPAN3 MMP2 USP9Y BLOC1S2 TOR3A AMOTL1 PPP1R14C ALDH2 ADIPOR2 SELENOP KLHDC1 ARNT2 DPYSL3 PDLIM1 LIMS1 ARHGAP12 SLC2A9 MATK RTN1 ABCE1 COL22A1 FSCN1 NUDT9 SPCS2 MBOAT2 STRIP2 IL1R1 GATM SLC25A14 FBXL17 TAMALIN PLD4 SIRT1 CLCN5 DNAJC25 SLC27A4 H2BC26 UQCC5 CYP1B1 H3C1 BASP1 CDK18 SMAD6 LAMB3 CCDC7 TTC7B PIK3R6 SLC25A34 LRIG1 NECTIN4 RASSF2 ACP3 CHD7 TMEM179B DOK2 FBL TBC1D4 PSMB1 SKIC8 ACADM FN3K TMEM117 HLX PKLR HS3ST1 GIMAP8 CLPP LILRA1 PXYLP1 SLBP GALK1 KIF3B CD300E HS3ST2 AQP9 RNF122 EIF1AY ZNF467 TMEM94 CMKLR1 DPAGT1 E2F6 UPRT IBSP THRB FJX1 KATNBL1 WASF1 EMB RBP4 TMEM236 FLACC1 STK26 MACC1 ADGRE2 ARID3A TRDMT1 SCD FGD5 DPP4 CD300LB TAF9 NVL MSANTD3 PTRH2 SMPD2 SHROOM1 STMN1 PDCD2L PDSS1 LRRC4 ABLIM3 ZC3H12D SLC2A1 LBX2 CPLANE2 TMEM51 ZNF782 ISG20 B3GAT3 GPR84 CXCL8 RASSF8 PLCB1 SERPINA1 PXN GLMP CLEC10A MMAA ZDHHC6 LINS1 MAF BATF ZDHHC17 KDM5D CCDC121 CDC42EP2 MCRIP1 SNRPD1 DPYD ZNF132 SLC7A11 ZNRF1 EPDR1 MYBPC3 MMP1 CADM1 TPCN1 SMIM14 HIC1 EFCAB7 ZBTB2 TMEM218 MS4A6A SLC22A23 AVEN NPC1 TRIM7 FERRY3 RASSF5 TOR4A PARP11 AIFM1 PRDM1 EIF4E CCRL2 MAFB SEMA4B TFEB ZC3H12C CENPN SPDL1 PAPSS2 CACNA1G SVIL PROSER2 AGO2 CRISPLD2 SIK2 KCP BRWD3 NAB2 SGTB BCCIP TCF4 SERPINE1 FKBP4 RAI14 QPCT SNRPA1 TAF5 DHRS3 EGR3 SETMAR GGA2 ELK3 RAB11FIP4 ATP13A3 HOXB4 AFAP1L1 TMEM267 ZNF507 PLAAT3 CLEC5A H4C13 G0S2 MPRIP RAB39A PLXNC1 CCL7 CDC42EP3 HLA-DRB1 TMEM39A DIPK2A NELFB S100P ADGRG6 HS3ST3B1 PHLDB3 NAPG MARCKS TRIM58 EXOSC5 GAS2L1 TVP23A YES1 STK32B STARD5 ADAM8 IGFBP2 NADK2 PSMD11 ZBTB39 KDM7A ARHGEF40 ADGRG3 FKBP5 LILRB5 VNN1 GK ZNF200 EXD2 CHST13 ALOX15B DENND10 SCML2 S1PR3 RNF44 IFT56 DUS3L VCL PPM1N MLLT11 TRAM2 APOBEC3A CREG2 SH3RF3 HAUS6 TMEM121B ANXA3 RAB3IL1 PNRC2 LHFPL2 RBX1 SPIN4 ZW10 CLEC2D CYTL1 ING3 USP51 SPAG5 TAFA2 TMEM184B CD163L1 CTTN LYPLA2 TGOLN2 SMIM11 MAN2B2 ILKAP CHI3L1 HTRA1 GPR27 BCAT1 AEBP2 SOCS4 F13A1 NOP58 MS4A4E CCND3 GIMAP5 NME1-NME2 MICAL2 GAA STX3 LILRB4 ZNF296 ZNF324 SLC35B1 DDX3Y RANBP6 SLC60A2 MCOLN3 SLAMF7 SGMS2 GCLM SLC35E4 MCRIP2 SLC25A37 MAT2A SPACA6 NCK2 TREM1 CMTM4 RBFA ZDHHC16 PET100 EMP1 TNS1 SLC37A3 MPC1 EVC LACC1 ZNF256 NOM1 KCNA3 CHSY1 RAD51D SNRPF ARMC1 ABL2 TLR2 ITGB5 HMBS PILRA NPL PELI2 GCLC CD300A H6PD IRAG2 CLTB LSM2 GRN TIMM17A SLC30A4 TRERF1 ZDHHC8 ZNF462 POLR2J3 CFD CCDC107 GCH1 ZMYND11 OLFML2B IRF4 SGPP2 MDM4 PID1 RPL39L CCL3 SERPING1 ELK1 ITGAV ADAMTS2 PRLR P2RY8 FOSB SERPINA4 PDE4D ANKDD1A ITGAL ZNF846 PEMT RALA SPRY2 CCDC50 RIT1 ASGR2 CD1C GPR183 DYRK3 SYNE3 CCR5 DLGAP3 GFRA2 CD200R1 SELPLG COX20 DNPH1 VSIG10L PLBD2 RNGTT PDGFA TM4SF19 KDM5B CCL2 ARHGAP20 MRPL20 HMGN5 ARL3 RAB43 RTL5 JOSD1 SLC30A4-AS1 SLC38A5 SIGLEC10 GNG2 AMDHD1 CSTF2 ENPP4 SH3PXD2A MMP9 IMPA1 SCLY P2RY2 S1PR2 ALCAM TLR6 FMN1 BCR LGMN KDM4B GGPS1 ZNF530 SLC20A1 PSMC6 PAQR7 AXL PPARGC1B MSC ST8SIA4 BDH1 SUMO4 AMPD3 TES ZBTB4 NHSL3 SDC3 SDSL CHKA LAPTM4B TRNAU1AP ACO1 RYBP NUTF2 PKN2 CBX7 KANK1 PNKP ZNF461 ZC3H6 SLC43A1 GLRX3 JRKL RHOBTB3 RFLNB RHBDD2 RNF26 RFESD MME DOCK4 APOBEC3D CLN5 ZNF620 OAF MAP3K3 CD74 NEIL2 ZSCAN22 IBA57 ZNF529 CYP2S1 FRA10AC1 ANKRD37 MIER2 LENG9 TANC2 GAS6 AHNAK2 CELSR1 QSOX1 NEK7 FANCD2 NXPE3 CCR1 FAM114A1 STARD8 PLD6 CYRIB PHC1 CELSR2 FLVCR1 NEB GTF2H2 TANC1 NCOA3 CD48 AP1S2 PSMB9 FCGR2B PFKP ZNF585A NUDT3 BLVRB DCUN1D1 PLA2G7 FSTL5 COL18A1 CFL2 PRADC1 PKD2 SLC22A4 SERPINB9 CD209 ENO2 TBC1D32 TNFRSF12A H3-3A GTF3C6 CAT ADARB1 TBC1D14 PDCD4 EMILIN1 TSPOAP1 SAMD1 TMT1B PTPRE SLC47A1 EDC3 FDFT1 SPECC1 FZD5 SDC4 FUT8 FZD2 REX1BD DBN1 APP ZNF772 SETDB2 LCA5 PHF12 PDCL3 FIG4 DNMT1 CLP1 LTBP2 MORC2 EML2 KLHL26 ANXA6 RHOT2 PRKCB OGFOD3 JAML RGL1 TREML1 CCT6A PTS CCDC88B FAM20A ST3GAL5 CDC25B MRPL38 CXCL16 ANKRD42 ADAM28 SRGAP3 C1orf21 SLC23A2 CARD6 H1-0 KEAP1 PLBD1 FCER2 SLC35C1 CLCN4 ANTXR2 DCHS1 GPR82 PLEKHG2 PARD6A ZNHIT3 SPHK1 TNFSF14 MEF2C PHKA2 MMP10 GPR162 CA12 NPDC1 ITGA9 CHD3 NAA25 GTF2H2C TBL2 VEGFA S1PR1 CTSL ARAP3 CD151 MMP17 WDR53 CST3 PLEKHO1 PODXL IFIT5 GLRX2 CD4 TRIM14 DUSP5 SLC1A3 FOSL1 SHROOM4 TFPI ZNF410 SLC4A7 MYC CACNB1 CERS5 IFITM1 CCHCR1 TTI1 STS ZNF185 TIMM8A GALM LILRA3 RPS4Y1 TMEM131L RWDD2B CLCN7 PPIB PRPF40B KCNN4 SLC27A5 ZCCHC3 CCDC167 CBX6 KCTD15 CD180 ZNF182 KLHDC8B ARSK NUDT17 NAP1L5 SLC38A7 ZBTB12 ADAP2 SPINK1 ATP8B2 TAF13 SHPK MERTK PLK3 IGF2BP2 IFITM3 ZFP36L1 TOMM34 SIDT2 ABCC5 RHBDD1 ATP10A SLCO4C1 CREBRF PRAG1 PDP2 CCL8 H4C2 SCAPER GPR135 RNASE6 MICOS10 SYT17 GABARAPL1 PRSS21 ZNF326 KMT2B ZDHHC20 SUMF2 CAMK1 ICAM5 RAB11FIP1 ALOX5 FAS B3GNT8 GEM FADD SLC25A19 DNAJC24 NHERF1 GSDME SLC39A8 INTS4 EVA1C GIN1 RARA THAP12 BNC2 DNAJC28 CORO1A TYMP ADGRE1 CPOX SLC9A1 PCED1A FAM133B SHANK3 LAMA3 DNAJB11 GASK1B P2RY6 CYSTM1 NDUFAB1 FLRT2 TMEM237 RNASE1 BBC3 TOMM5 ITGB3 ITGAM GDPD5 DNAJC27 ZNF589 EXOSC7 ADAM9 BCAR1 CYBRD1 SPTBN4 LDHB RORA TET3 MYO1D LIMD2 SH3BP4 FPR3 PSMB2 PCDHGC3 LPAR6 SH3BGR SNCA DRAP1 COQ5 SULF2 RRP15 SH3PXD2B SPRED1 NFIA GNPDA2 NIBAN2 CDK6 PIM1 TPD52L2 ABHD11 ANKRD27 EGFL7 ZFY AKR1C1 NT5E SEPTIN11 LYVE1 TACSTD2 RNF145 MS4A6E PCDHGB7 TPCN2 CDK4 NRROS GRB10 UAP1L1 AFDN RHOU DEXI SDC2 ABHD17C GIMAP6 HRH2 SLC40A1 RSAD2 NRBF2 SLC33A1 ASCC3 TRMT44 ZCCHC24 RCBTB2 PTPRU AKT3 IRS2 ABCG1 TYRO3 HTR7 IFITM2 ICA1 PDE7A IRAK1 SLC7A1 THAP9 FLT3 CDKN1A BOP1 SLC2A13 STX5 NOL3 FBLN5 TIMP4 TNFSF15 SATB1 DCUN1D3 YIF1B PRR5L RNF34 HASPIN GALNT6 EIF4A3 CDK5 SPTBN1 SLC9A9 STAT4 DYSF QPCTL CD84 NETO2 TP53BP2 XYLT1 ANGEL1 PIGW SASH1 STEAP4 H2AC13 ABTB3 DNAJB4 NDST2 KCNJ2 IGHMBP2 PTBP2 PROS1 RBM19 ADAM19 ZBTB49 VENTX ZNF281 CD93 PTPN7 STX11 DAD1 CFH SLC38A6 SPP1 MPO TLK2 CES1 KCTD2 YPEL4 HECTD2 CEP95 MCTP2 SDF2L1 ZGLP1 RAB3D DMAC2L IQSEC2 MCOLN2 DPEP2 KLHL11 XPO1 PAQR4 CPNE8 OSGIN1 ADTRP HAPSTR1 ZNF697 TMEM163 CSF1 SRGAP1 DUSP28 SDS SLC38A1 TREM2 NEDD9 EBLN2 TMEM255A SLC18B1 ELOC RARG BNIP3 AP1AR TXNL4B HMGA1 EHD3 CAPNS2 BOLA3 SLC22A1 ST3GAL2 FOXN2 MANF FASTKD1 C17orf58 MIX23 TNFRSF11A EPS8 ARMC9 FAM20C LIMCH1 DTWD1 DENND5A APPL2 BMAL2 ZC3H8 LRP8 EIF4A1 NT5DC2 ATP1B1 KIF3C PYCARD ORMDL1 GADD45G IL1R2 ZNF703 KIAA0930 MBD5 SDHAF3 MET TRAF5 CST7 KCNK13 SAMD10 POLN LMNB1 CD163 S100A12 GAREM1 TRIM59 ZNF519 ARID5B FGL2 CHST11 LYZ SLC26A11 IL21R ATP11C ADAMTSL4 UBE2M TPBGL FHDC1 THAP2 KLHL17 ANKRD22 PIM3 MEMO1 SEMA4C RAD9B IDH1 ECT2 HNRNPLL CTNS PEX11G TMEM86B FOLR2 CCDC154 ODF2L METTL1 RRP7A EBPL RBMS2 JPT1 PCSK6 BORA SLCO4A1 TMC4 NDUFS7 TSNAX TGM2 KCTD13 CCNT1 CRIM1 CCL17 SLC6A8 PRKAG2 TICAM2 TCAP UBE2O MEX3B CCR2 MRC2 ARK2N DCLK2 ATR SIRPB1 SLAMF6 ZNF639 METAP1D ST18 MYO10 PCMTD1 PPP2R3B SGK1 BCAR3 ABHD15 GGCT LRFN3 ARHGEF10 CPSF4 RIMBP3 SIN3B RIPK3 DUSP4 CD101 PHETA2 HIF1A VPS35L TPST1 MMP12 PURA RAPH1 AFF3 MARCKSL1 USP31 FABP4 EPHB2 AOC3 TRAPPC12 MYO6 TNFSF12 TKT SH2D3C INPP4B ABAT PNPLA2 CHST2 ENPP2 HDAC7 SCIN PGS1 LY9 PDIA6 WHRN CEMIP2 MOK KLHDC7B VRK1 FSTL3 SECTM1 SPRTN SCAI TTYH3 KCNJ15 ALDH1L2 CCT7 NOTCH3 SAMTOR KANK2 SMIM12 HOXB2 GDAP1 TSPYL4 SMAD3 MTHFD2 SSR4 LRRK2 GIMAP7 PMFBP1 EVC2 PELI3 NRIP3 ETV5 TESC KIFC3 ATP5MK RRP1 CDA FNIP2 C9orf40 ZNF267 SLC7A5 SLAIN1 DOT1L IQCN ECM1 MTSS1 TIMP3 SAPCD2 COX5A LGALS3BP PTMS SNX22 GNAI1 TMEM63A TMX2 GATB METTL9 AMPH SEC61B TUBA4A SLC36A1 TMEM170B CCND2 SLAMF1 TRIM47 GOLGA7B SLC35F2 HMGCS1 FNBP1L ACOT11 CAVIN1
